Paper: PMC7893892
Source: Rummagene, which extracts columns of genes from supplementary tables. Genes are given as human symbols even where the study used another organism, and not in the table's order.

Column: 12863_2020_Article_957.nxml--mRNA_gene_symbol
Caption: sheep. In MM sheep, related pathways were enriched with 4 DE lncRNAs (XLOC_466330, XLOC_391199, XLOC_**5**)  Summary of co-expression of differential genes closely related to reproduction in different genotypes (MM vs ww) sheep at luteal phaseMAP2K1PRKACBi-PLCB4NCOA2LOC101121082MAP2K6LOC101111988NOS3PPP2R2ACAMKK2PRKAA1CAMK2A
Genes (10): CAMK2A, CAMKK2, MAP2K1, MAP2K6, NCOA2, NOS3, PLCB4, PPP2R2A, PRKAA1, PRKACB
